Gene lists read by software from the paper's tables and supplementary files (Rummagene). Names were converted to human gene symbols, whatever the organism studied; row order is not kept.

Genes (6): CA1 CA2 CA3 CA4 CA5A CA6
Column: Supplementary_file_1.docx-2-Code

Paper: PMC11963808
